Paper: PMC11245485
Source: Rummagene, which extracts columns of genes from supplementary tables. Genes are given as human symbols even where the study used another organism, and not in the table's order.

Column: 41467_2024_50229_MOESM16_ESM.xlsx-Fig_S1-Unnamed_10
Genes (7): C2, C6, C4A, C9, C3, C5, C7
